Paper: PMC5945290
Source: Rummagene, which extracts columns of genes from supplementary tables. Genes are given as human symbols even where the study used another organism, and not in the table's order.

Column: v1.xml-Table_1-Gene
Genes (5): EEF1AKMT3 LRRK2 NUP160 PILRB RGS1
